Paper: PMC12666829
Gene lists read by software from the paper's tables and supplementary files (Rummagene). Names were converted to human gene symbols, whatever the organism studied; row order is not kept.

Column: mmc1.pdf-0-Unnamed_0
Genes (5): G3BP1 GAPDH MLKL RIPK3 ZBP1
